Source: Rummagene, which extracts columns of genes from supplementary tables. Genes are given as human symbols even where the study used another organism, and not in the table's order.

Genes (5): FGF2, HGF, PIGF, SEMA3A, SEMA4A
Column: curroncol-32-00203.nxml-Table_1-Ligand

Paper: PMC12025621
